Paper: PMC11747858
Gene lists read by software from the paper's tables and supplementary files (Rummagene). Names were converted to human gene symbols, whatever the organism studied; row order is not kept.

Column: crc-24-0389_tables_s1-s8_suppst1-st8.xlsx-STable_S2-Supplementary_Table_S2_Prevalence_of_point_mutations_in_IFNg_STAT1_pathway_proteins_from_TCGA_lung_cancer_cohorts
Genes (10): IFNGR1, IFNGR2, IRF1, ISG15, JAK1, JAK2, PIAS1, PTPN2, SOCS1, STAT1

Column: crc-24-0389_tables_s1-s8_suppst1-st8.xlsx-STable_S4-Unnamed_3
Genes (63): ABCC3, ADM, ADRA2C, ANO7, ARL5A, ATR, BPNT2, C11orf87, C1QTNF2, C1QTNF6, C1orf198, CHRNB2, COL6A3, COQ10B, CPEB2, CRACDL, DBN1, DKK1, EGLN1, EPHB1, FAM110A, FAS, FOXA2, GBX2, GPR37, HMGN5, HPCA, IRAK3, KCNH1, KCNS1, KLHL31, LONRF3, LRRC4, MAGI3, MAN1B1, MID1, MLNR, NXPE3, OSBPL3, PDZRN3, PPDPFL, PTPN14, QRICH1, ROR2, RSBN1, SCNN1A, SKOR2, SRSF2, TFAP2C, TM9SF2, TNS1, TOP1, TRRAP, UBE2F, USP54, USP9X, VGF, WNK1, ZBTB10, ZDHHC4, ZFYVE9, ZIC2, ZNF319

Column: crc-24-0389_tables_s1-s8_suppst1-st8.xlsx-STable_S8-Supplementary_Table_S8_Sequences_of_PCR_primers
Genes (5): ACTB, CARM1, PRMT2, PRMT3, PRMT6
